Paper: PMC11060739
Source: Rummagene, which extracts columns of genes from supplementary tables. Genes are given as human symbols even where the study used another organism, and not in the table's order.

Column: jci-134-169315-s118.xlsx-Fig_6E-antigen
Genes (255): ABCB1, ABCG2, ACE, ACKR3, ACKR4, ADAM10, ADGRG1, ALCAM, ANPEP, APCDD1, ATP1B3, B3GAT1, BSG, BST2, BTLA, C3AR1, C5AR1, CCR1, CCR10, CCR2, CCR3, CCR4, CCR5, CCR6, CCR7, CCR8, CCRL2, CD109, CD14, CD151, CD160, CD163, CD164, CD180, CD19, CD2, CD200, CD200R1, CD207, CD209, CD22, CD226, CD24, CD244, CD27, CD274, CD276, CD28, CD33, CD34, CD36, CD38, CD4, CD40, CD40LG, CD44, CD46, CD47, CD48, CD5, CD52, CD55, CD58, CD59, CD6, CD63, CD69, CD7, CD70, CD74, CD80, CD81, CD82, CD83, CD84, CD86, CD8A, CD9, CD93, CD96, CD99, CDCP1, CDH1, CDH2, CDH5, CEACAM8, CLEC10A, CLEC12A, CLEC4A, CLEC4C, CLEC4D, CLEC7A, CLEC9A, CR1, CR2, CRLF2, CRTAM, CSF1R, CSF2RA, CSF2RB, CSF3R, CTLA4, CX3CR1, CXCL16, CXCR1, CXCR3, CXCR4, CXCR5, CXCR6, DLL1, DLL4, DPP4, EGFR, ENPP3, ENTPD1, ERBB2, F3, FAS, FASLG, FCAR, FCER2, FCGR1A, FCRL5, FGFR4, FLT3, FLT4, FOLH1, FPR3, FUT4, FZD4, GPR19, GPR83, HAVCR1, HAVCR2, HLA-E, ICAM1, ICAM2, ICAM3, ICOS, ICOSLG, IFNGR1, IFNLR1, IGF1R, IGLL1, IL10RA, IL17RA, IL18R1, IL21R, IL2RB, IL2RG, IL3RA, IL4R, IL6R, IL6ST, IL7R, IL9R, INSR, ITGA1, ITGA2B, ITGA5, ITGA6, ITGAE, ITGAV, ITGB1, ITGB2, ITGB3, ITGB4, KIT, KLRB1, KLRD1, KLRF1, KLRG1, KLRK1, LAG3, LAMP1, LAMP2, LILRA4, LY6G6D, LY9, MCAM, MERTK, MME, MRC1, MRGPRX2, MUC1, MUC13, NCAM1, NCR1, NCR2, NCR3, NECTIN1, NECTIN2, NGFR, NRP1, NT5E, PDCD1, PECAM1, PGAP6, PLAUR, PRNP, PROM1, PTGDR2, PTPRJ, PVR, ROR1, SCARB1, SDC1, SELE, SELL, SELP, SELPLG, SEMA4D, SIGLEC1, SIGLEC5, SIGLEC7, SIRPG, SLAMF1, SLAMF7, SLC44A1, SPN, SUSD2, TACSTD2, TFRC, THBD, THY1, TIGIT, TLR10, TLR2, TLR4, TM4SF20, TNFRSF10A, TNFRSF10B, TNFRSF10C, TNFRSF12A, TNFRSF13B, TNFRSF13C, TNFRSF14, TNFRSF17, TNFRSF18, TNFRSF1B, TNFRSF25, TNFRSF4, TNFRSF8, TNFRSF9, TNFSF11, TNFSF14, TNFSF4, TNFSF9, TREM1, TREML2, TSPAN7, VCAM1, VPREB1, VTCN1, XCR1

Column: jci-134-169315-s118.xlsx-Sup_Fig_14C-Culture
Genes (12): CREM, CTSL, CXCL3, CXCL5, FCGR3A, HMGB1, IL1R2, MAFB, MARCO, PSMB8, SEMA4A, THBD
